Source: Rummagene, which extracts columns of genes from supplementary tables. Genes are given as human symbols even where the study used another organism, and not in the table's order.

Genes (8): ADAM23, ANGPT2, ANGPTL1, ANGPTL7, AREG, CCL18, CCL19, CCL7
Column: DataSheet_1.pdf-2-Gene_name
Caption: and during TCZ monotherapy at day 10 and weeks 4, 24, and 52 ( **Supplementary Figure 1**)  Click here for additional data file

Genes (18): CD163, CD83, CDCP1, CDON, CHI3L1, CHRDL1, CLEC5A, CLPP, CSF1, CTSF, CXCL10, CXCL13, CXCL9, ERBB2, FLT3LG, FURIN, GALNT3, KLK10
Column: DataSheet_1.pdf-3-CCL21
Caption: and during TCZ monotherapy at day 10 and weeks 4, 24, and 52 ( **Supplementary Figure 1**)  Click here for additional data file

Genes (17): IL12A, IL12B, IL17A, IL1R2, IL2, IL20RA, IL21, IL22, IL2RA, IL33, IL6, IL6R, ITGAV, ITIH3, KLK10, LBP, LIF
Column: DataSheet_1.pdf-4-IL1B
Caption: and during TCZ monotherapy at day 10 and weeks 4, 24, and 52 ( **Supplementary Figure 1**)  Click here for additional data file

Genes (16): MATN3, MMP1, MMP2, MMP3, MMP8, MMP9, PLA2G2A, PREB, PROK1, PRTG, PTX3, S100A9, SIGLEC6, SMOC1, SOD2, SPARCL1
Column: DataSheet_1.pdf-5-LRIG1
Caption: and during TCZ monotherapy at day 10 and weeks 4, 24, and 52 ( **Supplementary Figure 1**)  Click here for additional data file

Genes (10): TEK, TGFA, TIMP1, TNC, TNFRSF14, TNFRSF1A, TNFRSF4, TNFRSF8, VEGFA, VSIG4
Column: DataSheet_1.pdf-6-SPP1
Caption: and during TCZ monotherapy at day 10 and weeks 4, 24, and 52 ( **Supplementary Figure 1**)  Click here for additional data file

Paper: PMC10242646
